Gene lists read by software from the paper's tables and supplementary files (Rummagene). Names were converted to human gene symbols, whatever the organism studied; row order is not kept.

Genes (6): TRPC6 TRPC1 TRPC3 TRPC4 TRPC7 TRPC5
Column: 1475-2867-9-23.nxml--Unnamed_0
Caption: TRPC expression: MCF-10A (a non cancerous/transformed cell line), MCF-7 (lowly-metastatic cancer cell line) and MDA-MB-**2**  Relative expressions of TRPC channel sub-types in non-cancerous and cancerous breast cell linesTRPC1TRPC3TRPC4TRPC5TRPC6TRPC7

Paper: PMC2737535
